Paper: PMC6889294
Source: Rummagene, which extracts columns of genes from supplementary tables. Genes are given as human symbols even where the study used another organism, and not in the table's order.

Column: 41598_2019_Article_54624.nxml--Parameter
Caption: To train the model, genotyping of 1**2**  Contribution of evaluated parameters to 12 g-model measured as mean decrease of Gini index of the variables in the modelsTP53PTENCTNNB1ARID1APPPR1ACTCFPIK3CAKRASFBXW7PIK3R1ARID5BRPL22
Genes (11): ARID1A ARID5B CTCF CTNNB1 FBXW7 KRAS PIK3CA PIK3R1 PTEN RPL22 TP53
